Paper: PMC4826171
Gene lists read by software from the paper's tables and supplementary files (Rummagene). Names were converted to human gene symbols, whatever the organism studied; row order is not kept.

Column: oncotarget-07-3806.nxml--Gene_symbol
Caption: We first used the HumanHT-**1**  The top 10 ‘common’ candidate genes upregulated or downregulated within both CD147-overexpressed and KSHV-infected HUVEC cellsCD147-overexpressedADAMTS1HMOX1RASD1ADAMTS9TMEM158TRIB1DUSP12IL6RGS2CXCL2ZnT3GDF3MYH10LTBP2FBLN5COL1A2STAT1GPR126GPR124SDPR
Genes (19): ADAMTS1, ADAMTS9, ADGRA2, ADGRG6, CAVIN2, COL1A2, CXCL2, DUSP12, FBLN5, GDF3, HMOX1, IL6, LTBP2, MYH10, RASD1, RGS2, STAT1, TMEM158, TRIB1
